Source: Rummagene, which extracts columns of genes from supplementary tables. Genes are given as human symbols even where the study used another organism, and not in the table's order.

Genes (15): AR, ATF2, ATF3, ESR1, ESR2, FOS, JUN, JUNB, JUND, NOTCH1, NR2F1, NR3C1, PGR, TP53, VDR
Column: main.nxml--Gene_Name

Genes (11): AR, ATF2, ATF3, FOS, JUN, JUNB, JUND, NOTCH1, TNIP1, TP53, VDR
Column: main.nxml-Table_2-Unnamed_0

Genes (10): AR, ATF2, ATF3, FOS, JUN, JUNB, JUND, TNIP1, TP53, VDR
Column: main.nxml-Table_3-Independent_factor

Paper: PMC12753496
